Paper: PMC12765850
Gene lists read by software from the paper's tables and supplementary files (Rummagene). Names were converted to human gene symbols, whatever the organism studied; row order is not kept.

Column: mmc1.pdf-110-alpha-L-fucosyl-_1-2_-D-galactose; mmc30.pdf-153-alpha-L-fucosyl-_1-2_-D-galactose
Genes (15): COMT FAH GCH1 GSTZ1 IL4I1 MIF NR4A2 PCBD1 PCBD2 PRDX6 PRKG2 PTS QDPR SLC3A2 SLC7A5

Column: mmc10.xlsx-Sheet1-Unnamed_1
Genes (10): CCR4 CD14 CD19 CD4 CD8A FOXP3 GATA3 IL7R KLRB1 PTGDR2

Column: mmc11.xlsx-Sheet1-gene_name
Genes (399): ABCC4 ABLIM1 ACAT2 ACP7 ACTN1 ACYP1 ADAM19 ADAP1 ADGRG1 AHNAK AK4 AKAP11 AKAP12 AKAP9 ALG3 ANKHD1 ANXA5 ARFGEF2 ARFGEF3 ARHGDIA ARHGEF6 ARL4C ASB2 ASDURF ASXL2 ATP2B4 ATP5MC2 ATXN1 AURKC B4GALT6 BBS1 BCL2 BCL2L11 BIRC6 BMPR2 BNIP3 BNIP3L BTG1 BTG2 BUB1 C10orf53 C6orf62 CABLES1 CAMK1D CAST CBX5 CBX6 CCDC15 CCDC86 CCL3 CCL4 CCR4 CD109 CD3E CD4 CD48 CD7 CD70 CD74 CD84 CDC27 CDK2AP2 CELSR1 CENPF CEP350 CEP55 CEP57 CFL1 CHPF CHST2 CHST6 CKLF CLCN5 CLDN1 CLTA CMTM6 COL6A3 COPB1 CRELD2 CREM CRIP2 CSF1 CSF2 CTDSP2 CTDSPL2 CTSZ CXCL13 CXCL8 CXCR3 CXCR4 CYBA CYP1B1 CYP51A1 DALRD3 DARS1 DDX39B DENND1B DGCR6 DHCR24 DIAPH3 DPAGT1 DPM2 DROSHA DYNC1H1 EDRF1 EEA1 EIF5A EMC6 ENPP1 EPAS1 ERN1 ESYT2 ETV3 FADS1 FADS2 FAM13B FDFT1 FKBP4 FOCAD FRY FTH1 FTL FURIN FXYD5 GALM GDI1 GIMAP7 GNL3L GNLY GPALPP1 GPATCH2L GRAP2 GSK3A GZMA GZMB H1-5 H2BC5 HERC3 HIC1 HILPDA HIPK1 HIVEP3 HMGA1 HMGCR HMGCS1 HMMR HNRNPL HPSE HSPB1 HYOU1 ID2 IGF1 IKZF3 IL10 IL13 IL16 IL2 IL24 IL2RA IL3 IL32 IL4 IL5 IL9 ILDR2 INSIG1 INTS6L IQGAP1 ITGB7 ITM2C IVNS1ABP JAK1 JAML KATNB1 KCNG1 KIF11 KIF20B KIF2A KLF12 KLF2 KLF7 KLHL11 KRR1 LAG3 LAT LCP1 LDHA LDLR LDLRAD4 LIF LIMA1 LNPEP LPIN2 LSM12 LTA LY6E MAGED2 MANEAL MANF MAP1A MAP2K2 MAP3K1 MATR3 MAZ MB21D2 MBD3 MBLAC2 MBOAT7 MDFIC MDN1 MIB1 MIF MIMS1 MMP25 MPV17L2 MRPL11 MRPL12 MRPL50 MRPS35 MRTFB MSMO1 MT-CO1 MT1X MT2A MTREX MYCBP2 MYO1B MYO1G MYO9A MYOF N4BP2 NAA38 NBAS NCAPD2 NCOR2 NDFIP2 NDST1 NEK6 NFKBIA NOL9 NOMO1 NPRL3 NR4A3 NSD1 NUDT16L1 NUTM2D OSBPL8 OVGP1 P4HA1 PAG1 PANK3 PAPSS1 PAQR3 PBRM1 PCGF5 PCNT PELI1 PFKFB4 PFN1 PGK1 PHB2 PIH1D1 PIK3C2A PIK3CG PIM1 PIM2 PLCG1 PMCH PMF1 PPFIBP1 PPIF PPP1R15A PPP1R3E PPP1R9B PPP4R1 PRKACB PRKAR2B PRKD3 PRKDC PRMT6 PRPF40B PRR14L PRXL2B PSPC1 PTBP1 PTGFRN PTPN14 PTPRCAP PTRH1 RAB30 RAD17 RAD50 RANBP2 RAPGEF6 RBPJ REL RGS16 RIMKLA RLF RNASET2 RNF10 RNF11 RORC RPL23 RPL28 RPS2 RPS6KA4 RUMY1 RUMY3 RUNX3 RYR2 S1PR3 SACS SBNO2 SCAF1 SCAF11 SCAP SCD SDF2L1 SENP7 SERP1 SESN3 SF3A2 SH3BGRL3 SIGLEC12 SIX5 SKA1 SLAMF7 SLC22A31 SLC25A1 SLC25A24 SLC25A46 SLC39A10 SLC39A8 SLC5A3 SLC7A5 SLF2 SMARCC1 SMC2 SNRNP70 SNX9 SOCS3 SORL1 SPCS2 SPOCK2 SPOPL SQLE SRGN SRM STARD4 STAT5A STK17B STON1 SYNE2 SYT15B TAB2 TAPBP TASOR TBC1D13 TBC1D3I TBC1D4 TBCE TBL1XR1 TBX21 TET3 TGFB1 TIAM2 TIPARP TLNRD1 TMEM109 TMEM121B TMEM43 TMEM87B TMPRSS3 TNKS TOP2A TOPORS TRIM28 TTLL12 TTN TUBA1A TYMP UBR7 UBXN6 UCK2 USB1 UTRN UXS1 VARS2 VPS13C VPS13D XPNPEP3 YPEL5 ZBTB44 ZDHHC8 ZNF282 ZNF451 ZNF704 ZNF787

Column: mmc27.xlsx-Sheet1-Genename
Genes (43): AANAT ALDH1A3 ALDH3A1 ALDH3B1 ALDH3B2 AOC2 AOC3 ASMT ASRGL1 COMT DBH DDC DHFR DNAJC12 FAH FTCD GCH1 GOT1 GOT2 GSTZ1 HGD HPD IL4I1 IMPDH2 KYAT1 MAOA MAOB MIF NAA80 NR4A2 PAH PCBD1 PCBD2 PNMT PRDX6 PRKG2 PTS QDPR SLC3A2 SLC7A5 SLC7A8 SPR TAT
